Paper: PMC11904740
Source: Rummagene, which extracts columns of genes from supplementary tables. Genes are given as human symbols even where the study used another organism, and not in the table's order.

Column: IJPS-20-77.nxml-Table_2-Component
Genes (10): F2, F11, F9, F5, F3, F10, F8, ATP5PF, F12, F7
